Paper: PMC13771193
Source: Rummagene, which extracts columns of genes from supplementary tables. Genes are given as human symbols even where the study used another organism, and not in the table's order.

Column: CAM4-15-e72511-s010.docx-0-Gene_Symbol
Genes (571): SRSF3 TXNIP RPS27 GLTP AP2B1 LARP1 SLC30A9 VIM LTBP1 DNAJA1 H1-5 PALMD CAPN7 RIPK1 AIFM2 TUBA4A SLC25A6 MGA SQSTM1 COPA TUFM RPS17 SIRT2 NPM1 RPL39 IKBKE TRIP6 RPS14 MYO6 RPL7A SLC16A1 COPB2 RARG PKM TP53 AGFG1 KRT9 UCHL1 SRSF10 ULK1 BUB1B FAF2 IL1A XRCC6 EMD PREB MMP13 IQSEC1 BDNF KRT14 BCLAF1 RPL38 HELQ PCM1 CASP2 HSPD1 SHARPIN SOAT1 VBP1 ADRM1 TNF UBL4A LAMP2 PPP1R12C COXFA4 ACTC1 CCT5 PPM1B CALM1 AKNA RPL23A SRRM2 MYH9 TNFRSF10A TMOD3 IDH1 APOOL TLR3 TRA2A EEF1A1 RFWD3 MIB2 CASP10 AFG3L2 ZNF7 H2BC12 GOSR1 RCN1 TNFSF12 DSTYK IL4 STK38 CASP6 MYO5A ZC3HAV1 PSMC4 ALYREF XRN2 KRT5 MYL6 TNFRSF25 KRT16 RPS16 VDAC2 PFKL DIRAS3 RPL28 APC NSUN2 GNLY DNM1L CBL OBI1 LGALS3 HGF TNFRSF8 CDC37 DDX17 TNFRSF1A CTSB MPRIP RPL17 TRPM7 DNAJA2 RANBP2 LZTS3 GBE1 ZNF391 THRAP3 CCT3 HSPA1B PRDX1 PTEN MAPK3 SCYL2 FAS BAG2 UBR2 SACK1D CHMP4B RPS29 BRD4 RPL4 TNFAIP3 ZSCAN20 FLOT2 NQO1 UBAP2 RPL23 CLTC SF1 PRPF8 DDX3X CALM2 LRRFIP2 ATXN2L TCOF1 RCC2 HNRNPM BAP1 IPMK IKBKG IKBKB TPM4 PTGES3 FASLG PANX1 PDIA6 TRAFD1 STUB1 RPL29 SPATA2 UBC EZH2 TICAM1 CALM3 TPM2 AXL CPSF3 EGR1 PARP1 TP63 RPS25 AMBRA1 CEP170 RBMX IVNS1ABP FADD BIRC3 RB1 RPL5 UGDH ZNF24 CPSF6 RPL11 MYCBP ITPK1 BBC3 RPL10A NOD2 FLT3 RAI14 IGF2BP1 TRPC6 FLNC AVEN DDX5 TUBB4B CTSL CLINT1 PLEKHA5 CALML5 TRIM24 VIL1 SLC25A10 IGF2BP3 HPRT1 FIP1L1 TYRO3 SRSF7 BECN1 MAPK8 CTSH NUDT21 BIRC2 CRTAM FUS TUBB6 TLE6 BRAF UBE2D3 OTULIN LIMCH1 HNRNPA2B1 PARK7 IL24 RPLP2 PABPC1 CPSF2 SRC FKBP1A DYNLL1 TAB3 STAT3 NOX4 TUBB4A MYO1C MAPKAPK2 BCL2L1 IRAK1 CLEC7A GSK3B CYLD RNF31 SP6 SERBP1 TPM1 FASN KRT6A PGLYRP1 SP1 UHRF1 RPS6 TP53I3 PKP2 MIF KRT10 SLC25A5 YWHAG SGK1 PLK1 PSMA3 RPS4X SNRPE HRNR TPM3 TNIP2 ZAN RPL15 RELA BAX HSPBAP1 TWF1 CAPZA1 CHTOP KRT1 AURKA PAK1 BANF1 RPL7 KRT19 HSPA5 MKRN1 RALBP1 S100A6 SERTAD1 NLRP3 PCBP1 UBE2L3 FPR1 ANXA1 TMEM44 KRT86 PRPF40A OPTN PNKD ESYT2 PADI4 TUBA1C PITPNA DAPK1 ZNF217 RPS20 TNNT2 BID RIPK3 RPS24 ELAVL1 GSDME MVP CASP1 HSPA9 PPP1CB RHOXF2 ESR2 CD40LG GCC2 NUP214 H1-10 TNFRSF21 SRSF1 TAB1 LGALS1 CD74 CCNT1 HNRNPL TRAF2 BCL2 STING1 YBX1 NME8 TSC2 MPP1 CXCL1 AHR GSN ASIC1 RPS10 ZNF146 PELI1 CDC7 RPS27L PDCD6IP MAIP1 PLEC RPS19 TUBA1B SVIL RPS18 GOLGA3 SLC39A7 S100A4 EEF2 KRT8 RPL12 RPL9 SRSF9 ZKSCAN4 LRRC59 JAK1 S100A10 NUCLEOLIN TAB2 NRIP1 G6PD CEP44 CARD6 SFTPA1 AIFM1 HNRNPH1 LEF1 XRCC5 HEMGN DIABLO RBM14 EIF4B ERH RPS3 VCP RPS13 PRSS1 HOOK1 MYL6B PRPS1 HNRNPH3 KRT7 EIF4EBP1 ACVR1B WRNIP1 MYO1D MAPK1 CTSS ATG5 RNGTT EIF2A ARHGEF2 PABPN1 IDH2 TCP1 RPL13A USP22 RIPK2 MYH14 KRT18 AP2S1 AHSG SRSF6 MYC MERTK AKAP8L RPLP1 ATAD3A KCTD5 MYO1B OGT H2AC12 ZBP1 PRKAA1 MTOR PRKAA2 PRKN MAPK14 BMI1 ATP2A1 PDIA4 CCL2 RPS12 HSP90AB1 ATF4 TNFRSF10B EIF2AK3 TRADD FLII HSPA4 RPL3 CXCL5 MRPS12 TANC2 CTSD RPL26 MLKL PYCARD SRP14 CADM1 RPL22 HMOX1 FAP TIMM50 NFE2L2 HSPA1A SRSF4 YWHAE H1-2 CHUK KIF11 PDLIM7 TNIP1 HNRNPF SNRPF PKP3 CALU CDC42BPG SLC25A13 RBM14-RBM4 MAP1B RPL34 CCT8 HMGB1 ZFP36 SIRT5 TET2 EGFR KRT2 NFKB1 UTP11 SFPQ TNRC6B RPL27 HTRA2 CNBP PAWR XBP1 HSPA8 CAD TMEM263 TRAF3 LITAF RPS8 KL C20orf204 ADAMTSL4 SIRT3 LRP1 DCD HSP90AA1 C6 TGFBR1 RPL13 HNRNPA1 GSK3A PINK1 IFNB1 ATP5F1C FLOT1 RIOK1 HNRNPU SLC25A1 SYNCRIP OTUD4 MAP3K7 ACHE GSDMD MLF2 RPL6 RBM25 AGO2 RPS26 TANK TNFRSF1B SLC25A37 RBCK1 RPL35 ELP1 C7 SOX17 PGAM5 TRAF6 TNFSF10 ID1 SEC16A XIAP TBK1 G3BP2 MAP1LC3A ACTB CCT6A WDR77 CERK KHDRBS1 GTF3C3 LACTB KLF6 PNN TXN CTAG2 BNIP3 PIKFYVE TRIM28 CUL4A C5 RPS23 TRA2B C9 YTHDC1 SSBP1 GPX4 MYL12A CASP8 COPS2 CFLAR POF1B

Column: CAM4-15-e72511-s011.docx-0-Unnamed_0
Genes (1550): H3C10 BYSL CNOT11 CIMIP1 AXL GDF10 SPRY4 ABI3BP DTL NHSL1 ARHGAP30 ATOH8 LGI3 MSMO1 FERMT1 STK32A SESN1 CAPSL MCEMP1 NRN1 FNDC1 RBMS3 FAP SLC1A1 APOBEC3B CLDN6 MCM10 DONSON RBP4 ADGRG1 LY6K EHD2 STRA6 MIS18A C1orf198 SHANK3 CD163 LMO7 GALE CDHR3 SORBS3 HES6 GGCT ALOX5AP KCTD12 CDA ITGB4 TUBA1C SIRPA DCAF13 ALPL GPIHBP1 CYRIA SSR4 AFAP1L1 NUF2 HMGA1 CSTF2 CDCA4 FAM167B GYPC CALCRL TMEM88 TROAP SCNN1B FGFR2 UBL3 PRSS22 SLC16A14 TBX2 COX4I2 CCM2L SLC2A1 ITPRID2 PAQR5 FOXM1 PTGES ERG PPAT SLC25A39 RASIP1 DSG2 CA2 PDPN WDR38 NTN4 DLC1 PPP1R15A CGREF1 MRPL15 PANX2 SELENBP1 KIF18B HMBS AKAP12 ENC1 CCL19 CHEK1 LMTK1 AHNAK GNL3 ORC6 MS4A8 GKN2 DAPK1 AK1 APBB1 COL9A2 SHCBP1 OLFML1 ANKRD1 FGR SFTPC HACD4 AK4 FERMT2 CCN5 DAB2 FBLN1 SPNS2 DOCK4 ANKRD22 NCAPG2 OASL IL33 GRAMD2A RAD51 CDCA8 H2AC8 CLIC3 TNFRSF21 LYVE1 QKI MAOB CCT5 MANEAL NFE2L3 CDC6 PAPSS2 S100A3 PHACTR1 CHPF PHACTR2 MUC13 HBEGF TMEM177 OTUD1 IGFBP3 SMKR1 MFSD2A EMP3 TLR8 NKG7 HILPDA MAD2L1 TMPRSS11E RBMS2 AADAC H2AX PRSS12 ZBED2 JAM2 OCIAD2 ALOX15B RNF144B TMEM184A PPP1R14B E2F3 CRY2 LRRK2 BMP5 ALOX15 CLDN18 C16orf89 ATP13A4 ZWINT ANLN GCNT3 SLC7A11 GALNT7 TDRKH SDF2L1 EVI2B HLA-DQA1 BARX1 JSRP1 ADGRD1 HOXA5 MGP DSP C1QB P2RY6 PSAT1 SERINC2 SYT12 CD36 CD302 TSKU RGS5 NRGN KANK2 TSPAN18 AKR7A3 FUT2 LMO2 PNPLA6 TOM1L2 AQP4 F2RL3 RIPOR1 SFTPA2 GALNT6 PAFAH1B3 FAM162B PLK1 LOXL2 GMFG CYS1 ITM2A CTSH SAMHD1 TFPI2 PDIA4 FAM107A IRX2 ZNF217 CIMIP2B TMEM204 LAD1 RAMP3 FMO2 TNNC1 RHBDL1 HTR3A RAMP2 SGK1 RAB15 CLEC3B NMU APLN RTN1 JUND CSTA S100A4 MACROD2 IQGAP3 STARD8 MS4A4A CLDN3 H1-0 ATIC RCC2 CDC45 H2BC5 FHL2 RACGAP1 TPI1 MFNG GABARAPL1 TXNDC17 LHFPL6 CTHRC1 HLA-DRB5 SPRYD7 INMT TMEM156 ADGRF5 ABCA3 SOCS3 ARHGEF16 ETS1 TOP2A TUBB2B CDCA7 APOL3 MND1 CAB39L NFAM1 COMP ARHGAP31 AKR1C2 ZNF692 PLA2G1B CDKN3 ADCK5 SERPINH1 SCGB1A1 EPHX3 CBX7 PTPN21 SPRR1B CD79A NECTIN1 PEAR1 RCAN1 SPATA18 TCN1 FCN3 ATAD3A MS4A7 LMNB1 TGFBR3 NOSTRIN BUB1 FKBP11 COL10A1 C2 CDH5 TMEM132A MMP7 HLA-E NECTIN4 SGCE ARHGEF15 MEST CYP27A1 SLC39A4 TFRC TMEM139 CHRDL1 SMAD9 FBLN5 PSMG3 ARHGAP29 GALNT18 UNC5CL PPIL1 PPP1R35 METTL1 CNN1 B3GALNT1 HABP2 ADM2 PLPP2 SH2D3C TNFSF13 SIX4 CBX2 CHI3L2 BMPR2 CA9 DTYMK LRRN4 TPBG PKMYT1 GINS2 CCND2 STEAP1 MME TLCD1 PROS1 FABP5 CREB3L4 COLEC12 CKS1B CASKIN2 ID1 HLA-DRA PECAM1 BTNL9 GPI GJB2 ADARB1 SPC24 EMP2 SCGB3A2 LMOD1 CALCOCO1 CDKN2A SLC35B2 CFD LYZ EGR1 ANO9 S1PR4 ADA2 EFNA4 SLC16A9 ALDH1A1 MRPL12 BATF MUC3A BUB1B DERL3 FAXDC2 CHTF18 SRD5A3 P4HB FPR1 DECR2 PDGFRL GRTP1 GIMAP4 TACC3 ACP5 ADGRL2 CD37 SNX22 SERPINA1 SLIT2 CXCL14 PEBP4 CDCA5 MROH6 SLC11A1 MATN3 LAPTM5 ANXA3 REEP6 MDK STARD13 SFTPD PGGHG ST6GALNAC6 SLC7A7 GLB1L2 ARRB1 KLF2 RHOBTB2 DEPP1 ASNS PTGFRN RAMP1 SPINK1 FCER1G HK3 SBK1 SLC17A9 PLA2G4F ORC1 ADAM28 LAMA3 CDH3 ST6GALNAC2 TAMALIN VSTM2L MS4A15 MXRA5 NES IL3RA PFN2 KLF15 HSF4 GFUS ID4 INHA MYEOV ARRDC4 TRIP13 SLIT3 RALGPS2 CPS1 SERPINB5 VSIG2 JDP2 FOXA1 UBASH3B PTPRB TIMP3 DBNDD1 TM4SF4 HLA-DRB1 CELF2 MSR1 C4BPA GATA2 SLC29A4 MMP28 TMEM100 ANGPTL4 NCAPG RMI2 CADM1 HDGF CCL24 B4GALT2 TPSB2 SEMA5A NME4 TBC1D2 UBE2C S1PR1 MYOZ1 CD101 CARD11 HHIPL2 XDH CLDN4 PLBD1 GAS6 ACVRL1 ARSL ADCY4 DHCR24 KLF9 PRELP TMEM59L ESPN EFCC1 HYAL1 AGTR2 NDC80 GPER1 FA2H PDIA6 CPED1 TUBB6 MSRB3 BMP2 CST2 LAMC3 ATF3 SLC27A3 SDC2 HNF4G CAV2 VSIG1 KLK10 COL6A3 CTNNAL1 PODXL2 SRGN SPI1 FLVCR2 SFTPA1 ARHGAP11A TMEM150B GJA4 HSPD1 APOLD1 CES1 ADTRP SPAG5 LTBP4 BMP6 DUOX1 CRIM1 FIGNL1 TONSL GPT2 CPB2 PRRX2 ACSL4 CCNP C1orf115 FGFR4 FOXA3 CAV1 DRAM1 SULF1 CAT COL5A2 LIMCH1 EPCAM NOTCH4 IL20RA SLC25A10 TLR4 GPM6B SLC67A1 TNXB PDCD2L COX7A1 MARCO INAVA BICDL1 RASAL1 CAMK2N1 VAMP2 PRF1 PALMD KPNA2 C5AR1 SLC22A3 CLEC4E DPEP2 TMPRSS2 RECQL4 ABLIM3 ZDHHC9 SOX18 EPHA10 CFB H2AC25 COL1A2 GIMAP7 EXO1 ASPM HEG1 IFT57 APOC1 COL3A1 HJURP MELTF PTGER4 SLC15A3 FUT3 ADGRF1 C11orf96 TMED3 KCNJ15 TOP6BL SOX4 RNASE1 STOM FEZ1 RSPH1 PEAK1 LSR PRR11 PRAME NEDD9 VIPR1 ALDOA PBK NCKAP1L UTRN KDELR3 RASL12 KDELR2 CCN2 POLE2 PLPP3 GIMAP8 PLEK2 DENND2A PAQR4 ARHGEF26 RFLNB IL7R BMAL2 OTULINL TIMCC MSMB NUSAP1 KIF4A FIBIN IVL RSPH4A TFF1 MYADM SPOCK2 PKP3 CCL18 S100P CPNE7 ETV4 MYL9 PHKA1 TEDC2 EIF2AK1 DAPK2 NEXN SMOC1 RAD51AP1 C7 SASH1 CACHD1 GBP4 STAC ADPRH MFAP2 SAPCD2 CRTAC1 TRIM31 CLEC14A SACK1D HSPA12B VARS1 SLC50A1 RTKN2 CALCA GOLGA7B PTTG1 PHLDB2 SLFN13 TSPAN7 PXMP4 C1QTNF6 NIPSNAP1 PMAIP1 SLC34A2 SLC2A3 VGLL3 KCNN4 AIM2 SOX12 RGCC HLA-DOA CSRNP1 FANCI SAMD10 SHMT2 CERCAM SNX25 NPR3 ABHD11 MCM4 EMP1 SRPX2 LYPD3 B4GALNT4 ASPHD1 PGC CENPA KCNK5 CCNB2 FCER1A ZEB1 FBXO32 SCD5 MZB1 ITGA11 MUC15 HSPB6 GPD1 CEACAM21 IGLL5 PTPRH JAML SOD3 PHLDA2 UBE2S ANOS1 CLEC12A ADAMTS8 GPR4 HGH1 MYH11 ALG3 NLN RILPL2 LCP1 FOSB HOXB7 HORMAD1 ZMYND10 UHRF1 FOXF1 IER3 AQP9 ADAM8 DNAJC22 B3GNT6 NPM3 PRAM1 IRAK1 GFRA3 SCN7A IL4I1 MYO19 DIPK2B EGLN3 KCNJ5 CHAF1B KAT2A WASF3 DES PID1 CASS4 PLLP LY86 CKAP4 ARHGAP18 TUBG1 ARHGEF19 CENPW TNFRSF25 SCN4B CENPM CFAP90 SORBS1 IL37 DKK2 KIF1C ITIH5 GMNN UQCC2 PCNA KLF6 ALDH3B2 HPGD HLA-DQB1 PREX1 KCNK3 DKC1 DOCK11 PPP1R14C NT5E PKDCC SYNPO2 COL17A1 HCST F12 ESAM CYYR1 AURKB MYBL2 TNS3 CDC20 FNDC4 MMP11 KRT17 CD300C LRRC4 PER1 PRDX4 AQP1 CBLC GJA1 WFDC2 HLF ETV1 RHOJ NLRC4 H2BC12 CD24 FAM167A SEMA3G PAEP MYLK KRT81 PROM2 CPAMD8 CT83 OSCAR RETN TNNI2 SLC39A8 MKI67 ST6GALNAC1 RASGRF1 MEX3A NR4A1 SLC39A11 RNASEH2A CCNA2 FILIP1 MNDA PLAC9 SPC25 GINS1 NPR1 CFTR MSTO1 MMP12 TOX3 CEACAM1 MAP7D2 PRX E2F1 PLSCR4 ITPKA CXCL3 AGR2 CX3CR1 COL7A1 SRM ENTREP1 CENPF WWC2 XKRX AHNAK2 SCEL SFTPB PCYOX1 HDHD3 SLCO2B1 RCN3 PIP5K1B TBX3 NSMF COL1A1 TEK DEPDC1B PTK6 CILP2 CXCL2 ADGRF4 CITED2 FXYD6 RAD54L CCDC167 LIMS2 SIGLEC1 H4C8 SCD SLCO4C1 GJA5 THY1 BRIX1 BCL9 EFNB2 QPCT CYBRD1 HSH2D EPN3 SFXN1 WIF1 FOLR1 MANF CCNB1 SMAD6 CYGB PRC1 PLAU PCSK9 ADGRL4 TNNT1 SPRING1 DLGAP5 CST6 KLF13 PDGFB RASSF8 SMPDL3B EEF1A2 SPTBN1 RHOV EFNB1 THBS2 CDKN2B C14orf132 EGR2 NME1-NME2 SECISBP2L TRAP1 PGM2L1 FBP1 TXNIP DCN GIMAP6 LIPA TREM1 BZW2 ARHGAP24 NARF TBX5 SACK1H SLC51B FZD4 TMEM273 SELP EPB41L2 ABCG2 PPARG VEPH1 OIP5 CFAP276 BTG2 POLR2H ILF2 SPTBN2 SFTA3 CSF3R CCNF CLEC1A PALD1 CNRIP1 F8 HS6ST2 SVEP1 CD53 ZNF385B GPRIN1 ITGAL CAPN5 LRRC20 MARCKSL1 ACKR1 FLI1 SHE PITX1 AGR3 H1-2 ITM2C GAB1 CNFN TMEM63C ABCG1 GMDS CLDN10 GJB3 CPXM1 TIMELESS MELK DEPDC1 THBD KLF4 SEMA3B ICAM2 LEPR IDH2 CD93 GCLC GPX3 NFIX FOXF2 EPHB2 CACNG4 HPGDS ACE NEIL3 THSD1 C1orf162 KRT15 CCDC69 TRAF4 PCOLCE2 SYNPO EZH2 HBB NCAPH LGALSL HCK FCGR3A LIFR SOX7 FGL1 BAIAP2L1 ALDH18A1 CEACAM5 PDLIM2 MYRF COL4A4 STX11 NEK2 COL11A1 SPAG6 TYMS MIF PGM5 MYCT1 ARAP3 PPP1R14A SPMIP6 AOX1 TPPP3 ACY3 GPR87 NOXA1 PIMREG HSPE1 OLR1 SIX1 SLC46A2 HBA2 TNS1 BIRC5 ROS1 RNF128 SLC52A2 AKR1B10 SFRP2 CDH13 A2M ZP3 TMEM45B MOCS1 ITGA8 SNX30 AGER TENT5B SIX2 DNTTIP1 CENPU MMRN1 SLC6A8 CIT RRM2 PTGDS TCF21 WNT3 BAIAP2L2 CPA3 RHBDL2 FUT8 CFL2 NDRG2 SLCO2A1 GIMAP1 DNAJB4 GADD45B SCGB3A1 C2CD4A CD83 PRKCE ABCC3 AMOTL1 ACHE CPD IL20RB IGSF9 VMO1 EDNRB SYNM SRPX PDZD2 BOP1 SFN TFF3 RHPN1 VEGFD NAPSA STIL RASGEF1B MRM1 PCDH17 PYCR3 TNFRSF18 TIMP1 STK39 RPL39L KIF26B CCNE1 PLEKHN1 RCC1 NDN BASP1 GNPNAT1 IL6 MMP13 SLC16A11 TUBA1A MAOA PTPRM ADH1B MTHFD2 GALNT14 PRKCQ CX3CL1 MRPL24 PPP1R14D BEX5 LCN2 CD52 NDNF ALOX5 RASSF2 TSPAN6 ANKRD29 ECRG4 CCN4 EMCN COL5A1 KIFC2 LDLR DUS1L FAM216B MVB12B CABYR SYT7 SLC16A3 NAXE CLDN5 SGPP2 ELAPOR2 HLA-DPB1 ID3 CCT3 SKA1 LRRC46 GGTA1 ADRB1 GGTLC1 C1orf21 GLIPR2 CLIC5 KRTCAP3 LRRC15 STYK1 CABCOCO1 SOX17 SEC14L4 PLAC8 CD300LF RAC3 ADAMDEC1 CD44 ST6GALNAC5 NKD2 CAVIN1 KHDC4 JCAD VMP1 EGR3 FGD5 LGR4 RAB5IF TPPP ROBO4 CBX3 CDCA3 HSPB8 PTPN13 CDT1 AP1S1 BLACAT1 SPN TNS4 COL4A3 CCT6A VSIG4 FABP4 EFNA3 DUSP1 FRY PPIF CDC25C STX1A NCF2 JPT1 ESPL1 S100A2 CDK1 VIM SAA1 KRT4 CRYAB MAMDC2 ARHGAP44 MCM6 SCG5 TMEM47 ADAMTSL4 F10 EDN1 SEZ6L2 SERPING1 THEM5 TOX2 CCNO LAMP3 IER5L HYAL2 PTGIS CXCL5 DKK3 TMPRSS4 SCARA5 MUC5B CD27 ENG PDK4 CEBPA TIE1 TRPV2 COXFA4L3 SGCA PLEKHO2 NEBL UBD HROB CD69 KRT6A ESRP1 PYCR1 CCRL2 DMBT1 DENND3 LPL ADCY9 CXCL12 CBX4 LST1 MAB21L4 RECK SPDEF HSD17B6 EIF4EBP1 LAGE3 CYB5A TNFSF12 MMP19 EML1 BPIFA1 PLXNB3 BTK PCDH12 LGSN ERO1A GPRC5A SPARCL1 KRT80 KIF11 SMIM22 TGFB2 PAICS LMCD1 MB FHL1 DUOXA1 PLEKHH2 LDHA GSDMB YDJC PTN RARRES2 CILP CRABP2 VIL1 FAM111B C1QA ADAM12 VCAN KIF20A LDB2 PLA2G4A NME1 ADAMTS1 NTM CP TACC1 LIMK1 RFC4 LILRA5 ALDH2 GNG11 KLK11 S100A8 FMO3 TBX15 PMP22 MRC1 KCNJ8 BCL2L15 BIK CXCL16 SH3BP5 FLAD1 BCL2A1 HRCT1 UPK3B TTYH3 CARD16 PILRA GREM1 KRT18 HMMR GRK5 SACK1A BARX2 TSPAN12 CGNL1 KNTC1 XPR1 SHROOM4 ACTG2 RAI2 CCL23 RGS16 GNAQ FCN1 DDIT4L PKIG RUSC1 SLC7A5 AOC1 KIFC1 ADRB2 TMT1A ZNF106 NPNT SEMA4B POC1A SKA3 PRG4 SELPLG GFPT1 VWF ARHGEF6 CCL20 LAPTM4B ASF1B DPYSL2 CCN1 RAB11FIP1 LY6D SLC25A25 APOBR MGAT3 PLOD2 KIAA0040 FHL5 DNAJC12 SCNN1G SERINC1 CD34 TGFBR2 DPT MUC4 MICALL2 CYBB ECT2 CACNA2D2 MYH10 GOLM1 GYG2 MCM2 PCDHGC3 ST14 SLC35F2 HLA-DPA1 TTK ZFYVE9 SRPK1 SFXN4 GPX2 PC ISG15 NQO1 SCIMP ECSCR ZEB2 NDST1 CYP4B1 KRT16 HIGD1B VSIR KANK3 KIF23 HMGB3 LRRC32 MUC20 CAVIN2 TPSAB1 PODNL1 C1orf116 DTX2 PABPC1 POSTN ITPRIP EFEMP1 PLEKHA6 GTSE1 DEPTOR CEP55 DUSP4 SPAG4 FGB SLC15A2 KRT8 DBN1 ATP6V1C2 PFKP PAK1 UBE2T CHPF2 SOCS2 FKBP10 CST1 GATA6 NICOL1 HYOU1 ETV5 CKAP2L CXCL13 C1QC DARS2 LYPD1 HHIP TRIM2 PDE5A MAL ZFP36 NR4A3 TBX4 UGDH EPAS1 AGT ALDH3B1 SGMS2 KCNK1 MCM7 GPC3 PCLAF GAPDH EXOSC5 MAFF MID1IP1 CYP24A1 UCHL1 TFB2M DOK2 PABPC1L MTURN AOC3 TYROBP FDCSP GPRIN2 MAP1LC3C B3GNT3 CA4 FOS CA3 FOXA2 RETREG1 PCSK1N COA6 CYP27B1 JAM3 PLA1A RRAS SELENOP ROR1 KIF22 BEX4 E2F8 RTN4RL2 SLPI RPP40 SPP1 BCL6B MMP1 NET1 PIGR AURKA FEN1 WFDC3 OGN PXDC1 MRPL3 TMT1B HGD CEMIP MT1M TPX2 MMRN2 LARGE2 KIF2C MMP17 CRLF1 PPBP SUSD2 TMEM190 RRAD ENO1 FLRT3 ATAD2 IRF7 MMP9 TESC TFAP2A TK1 ANGPT1 NGEF WFS1 PCP4 MFAP4 SNRPE

Column: CAM4-15-e72511-s008.docx-0-Unnamed_0
Genes (885): TUBB COLEC12 MYH11 AK4 SCN7A DTL BIRC5 PODN CDCA3 HLA-DQB1 CRTAC1 SLC6A8 HOPX AQP1 CABLES1 DSCC1 FBP1 GOLT1A CBX7 INSL4 GFRA3 HAS3 SERPIND1 TNS2 INHA TYMS HLA-DRB5 TIMELESS ALDH2 COL9A2 MIS18A FAM184A IRX1 SPRR1B SFTA2 SUSD2 PLA2G4F CADM1 COL7A1 TNS4 MMD FMO5 CX3CR1 SGO2 IL33 CHI3L1 MMP14 FGFR2 CCNE1 CYB5A CAMK1D CDCA2 TPPP3 ORC1 CIITA SYNE1 SUSD4 PRAME HPGD SACK1D H2AZ1 STC2 FGFR3 ZDHHC11B POSTN LYPD3 NKX2-1 IQGAP3 MAD2L1 CPB2 CCNA2 ZNF385B RNASE1 TRIB3 KCNQ1 KIF11 CDCA5 CKS1B C1orf21 AOC3 SLC40A1 TUBG1 FCGBP ESYT3 C4BPA TSC22D3 LRRK2 PTGES UCHL1 CYFIP2 C9orf152 LY86 DDIT4 CITED2 ELF5 HILPDA AKR1B10 EREG NDC1 HLA-DQA2 PPP1R1B ANLN PLXNA2 LRRC31 SHCBP1 ITGA8 SFRP2 SPC25 GPC4 CPA3 DEPDC1B SLC22A3 DOK4 MELTF CKS2 SLCO4C1 GPC3 MMP1 CDCA4 SFTPB PCP4L1 SLC16A14 PSCA COXFA4L3 ICAM5 KIF15 CFD LRFN4 MCM4 CENPK MS4A2 SHISA3 GPD1L LAMP3 NR0B2 ENPP5 TTK OPN3 LDHA ANKRD65 PRTFDC1 SNX25 IL20RB HLA-DQB2 TNXB ADGRF4 CENPU CFAP221 ACAD8 TENT5C CREB3L1 ATP11A CCNB2 GGH TEF CLTRN EPHX1 AQP3 ELAPOR1 GCLC GNPNAT1 NINJ2 CDC25C PGC SCGB3A2 ARHGAP11A TMEM130 RFC3 BTG2 ABO EXO1 ALYREF HLA-DMA LPCAT1 DHRS3 PMAIP1 POP7 TMEM100 MAMDC2 CLIC6 C11orf96 KRT19 C4B GJB2 LAMB3 MYEOV SLC41A1 ARHGEF38 MLPH CHIA BOP1 PIK3IP1 CTHRC1 JAML PLEKHB1 B3GNT5 CYCS FCGRT MUC1 RRM2 PNMA2 PRIM1 PGGHG SLCO4A1 CLEC3B CPM S100B MCM6 TRIM29 XRCC2 CFTR TXNIP KRT16 YWHAG ICAM1 NEIL3 NEK2 SACK1A FAM111B RGL1 KLK6 CDC20 DMBT1 CCT5 CCT6A SKA3 VWF HLA-DPA1 PLA2G1B ATP13A4 S100A8 PRSS3 ECT2 BMP5 ORM1 ST6GALNAC1 PIGR TOP2A CHEK1 TPSB2 PLA2G12B KRT81 C5 GAL RANBP1 RHOBTB2 MTHFD2 WFDC2 MFAP4 PYCR1 MRPL15 SESN3 SLC34A2 FOLR2 DAPK1 LDHD PTPN13 CELF2 PRICKLE4 KYNU DAAM2 FEN1 CDCA8 TDRD10 GPR87 S100A16 PFKP KCNJ15 CDKL2 CDH3 DDIAS SULT1C2 PBXIP1 RGN EGLN3 CKAP2 SEC61G ITGA5 NIBAN1 PYGL PARPBP VEGFD CTSE MS4A15 CGNL1 IL37 MUC3A HPGDS GMPR CPE PLAUR AURKA ACOXL HLA-DRB1 ISG15 SPAG5 SFTPA2 TRIP13 MCM10 SLC2A1 CBLC TONSL SORCS2 ADGRD1 MFSD2A CTF1 C2 NUDT1 CENPE CD1E TRIM16 GSTA1 SLC16A11 RNASEH2A DUSP4 IRX2 HOXD1 COL14A1 ACKR1 SCNN1B SKA1 HMMR MYBL2 BCAM KLK8 CPS1 ATP8A1 HJURP SERPINE1 SLC15A2 BTBD9 RFTN1 PRC1 SPP1 TRIM22 STING1 FLNC BUB1 ESPL1 GKN2 SMARCD3 SLC7A11 SLC7A8 DKK1 TMEM37 TOMM40 TDRP SLC47A1 YWHAZ DPYSL2 ORC6 S100A9 P3H4 KPNA2 CLDN18 APOD MTUS1 TNS1 SELENOP STK32A DPP4 IGF2BP1 ZNF750 ERO1B CLDN2 DNALI1 KIF14 B3GNT3 SCUBE2 TRIM2 FCMR RASGRF1 FGB TESMIN LAMC2 SEC14L6 PPFIBP2 SLC39A8 C16orf89 LMNB1 ENTREP1 CES1 CLIC5 WIF1 CENPN POC1A MIF SLC16A3 RPL39L UHRF1 E2F8 PRSS12 KLF15 MS4A1 DES ASF1B CD52 IGFBP3 CXCL5 DLC1 MKI67 SCTR KIF18B MECOM MAOA KCNK5 SLC1A7 PLEK2 CFAP90 CPLX2 CTSH KLK11 SFN CACHD1 SLC26A9 SCGB2A1 STMN1 EEF1A2 GPRIN2 EME1 SULF1 MMP10 AKR1C2 SAPCD2 CAPN8 HSPB8 CTSF RACGAP1 LOXL2 CCNB1 RGS5 B3GNT8 MMP11 FSCN1 TMEM59L TMPRSS11E CHRDL1 HSPD1 SLC4A4 POLE2 FCER1A COL12A1 ERRFI1 GAPDH ARHGDIB SPOCK1 TMEM132A SPATA18 OIP5 MCM7 POPDC3 PEBP4 TMEM243 HHIP CLU SPC24 PI3 SEMA3A LRIG1 ZMAT1 BEX4 GLB1L3 JPT1 TUBA1C PSAT1 A2M TK1 KNSTRN VRK1 LRIG3 LY6D DEPDC1 STXBP1 MAGEA6 EIF4EBP1 TMEM158 PITX1 GDF15 PARM1 TMEM98 LYZ FBXO32 BMAL2 TNNT1 CDC6 PHYHD1 CKAP2L KIF20A CYP24A1 SLC60A1 PSPH SNX30 COL5A2 SFTPC KRT14 E2F1 GTSE1 FKBP10 MALL MT2A UBE2S FUCA1 CEACAM6 PKP2 CENPI PLK1 PBK GALNT14 RRAD IL6R RECQL4 MT1A ABI3BP PSRC1 SFTPD CXCL14 SHISA2 KRT8 PRR11 PAEP EPDR1 LRRC36 ZWINT CDKN3 MT-ND6 SGO1 PTGDS CD109 NRGN IL1R2 CPQ RSPO3 ASPM BUB1B TXNRD1 KIF23 CPAMD8 MRC1 ITPKA SLPI AUNIP ADGRF5 TPPP TLR2 H2AX CD1C GMNN COL4A3 ROS1 SCGB3A1 STEAP4 KRT7 GPRC5C SFTA3 CAT PRDM16 SLIT3 DUOX1 FOLR1 KRT6A PLCB2 DTYMK BMP3 MAGEA3 NAMPT PLK4 CISH PAICS STRAP ERO1A CXCL8 TFF1 MGP PRR15L GATA6 RAD51 LRRN4 AGER EMP2 SNRPB TFAP2A JCHAIN ADRA2A SHH GINS1 CERS4 FANCI KRT17 PLCD3 CD302 PLA2G10 AQP4 NMU HMGA1 CPVL BZW2 CRYBG2 PCLAF FNIP2 KRT80 ADAMTS8 INCENP CALU DSG2 TMEM125 MTFR2 EZH2 TCEA3 TBX4 CENPW NAPSA LY6K UNC13B LMNB2 RFC4 TEDC2 FKBP4 ADM NDRG2 FAM117A NUSAP1 AHNAK2 IER5L RAI2 CCL17 SOD3 IGF2BP2 ELN NUF2 TPSAB1 PKIB ALOX15B HNF1B NCAPG MAOB STIL SLC7A5 BNIPL RETN CAVIN2 HROB GGTLC1 PCSK2 GJB3 SERPINB3 SCGB1A1 CDC45 C1QTNF6 C7 UBE2C RAC3 HSD17B6 FOXA2 MUC21 HLA-DOA CIT CFI FGL2 DRAM1 FBLN5 EIF5A RPS6KA2 AGR3 WDHD1 SFTPA1 CYBRD1 ARHGAP31 COL1A1 C1orf116 SELENBP1 STRIP2 MACROD2 EMB ACSS1 GPR160 NDC80 IRX3 SLC44A4 CENPA DAPK2 VWA2 KIF4A MRPS35 GREM1 GPX2 KRT6B KCNA3 CENPF TUBA1B CEBPA VEPH1 NDNF CIMAP3 CCL19 ADH1C ADCY9 SNCG ALPL DEFB1 STEAP1 CTSV CDC25A PPP1R14B GINS2 FOSL1 PCNA CD83 RAP1GAP NCAPG2 IRX5 FGFBP1 TROAP ABCA3 COL4A4 LMO3 GNG4 HLA-DRA RAN CDA KIF12 HABP2 S100A7 SPHK1 PLAU SMOX C3 CSF3R FMO2 FOS CEP55 S100P STC1 SHROOM4 HLA-DMB MBIP HLA-DPB1 VSIG2 MND1 AKAP12 ABCC6 TSKU HLA-DQA1 TMEM163 CENPM NME1 PTHLH DBF4 PER3 FOXJ1 PLOD2 TARS1 FAM20A CYP4X1 CD37 CIP2A HHIPL2 MCM2 PERP NPC2 AHCYL2 BRCA1 ST3GAL5 RASSF5 UBE2T MYLIP GJB1 GGT6 PKMYT1 CD74 NCAPH DLGAP5 APOH PRG4 FRZB PIMREG FOXM1 KIF2C ANKRD29 SEMA4A CH25H FHL1 NTS HLF TNFRSF19 TAPT1 UPK1B PALM3 SMOC1 KIF20B FOSB FDCSP PXMP4 GNG7 NCAPD2 TMPO FHL2 ITGA9 COL11A1 MELK GRAMD2A CD1A HTR1D LPL ZBTB18 IGF2BP3 AQP5 CHIT1 CIMIP1 DSP AURKB TPX2 GPC6 SLC16A1 CSE1L PTTG1 NEIL1 CT83 ADH1B BASP1 TPI1 ACSL5 MT-ND5 TEAD4 CXCL17 FGA AK1 HP CDT1 BEX2 DUOXA1 SULT2B1 CENPH ASPH DSC2 RCAN2 MTURN F12 TNNC1 RAD51AP1 MT1X KRT18 PFN2 RND3 SLC22A31 TCN1 ATOH8 ANGPTL4 ATAD2 CACNA2D2 NFIX RAD54L CLSPN PTPRH S100A2 RBPMS CHCHD2 SERPINB5 KLHDC7A TACC3 KIFC1 KIF18A NR3C2 MGLL CYP27A1 OLFM1 TMT1A SPARCL1 SHE TMPRSS2 C19orf33 CYP4B1 UCK2 MMP12 MMP28 HMGA2 CD207 CRYM CRY2 MDFI INMT RHOV ABCC2 ORM2 CDK1 MYBPHL
